Source: Rummagene, which extracts columns of genes from supplementary tables. Genes are given as human symbols even where the study used another organism, and not in the table's order.

Genes (1575): AAMP AASS ABCA7 ABCB10 ABHD12B ABHD14B ABHD16A ABHD5 ABI2 ABLIM3 ABRAXAS1 ABT1 ACADS ACOT7 ACOX3 ACSS1 ACTN3 ACVR1C ADAMTS19 ADAR ADAT3 ADCY3 ADCY5 AFAP1 AFG1L AFMID AGO3 AGTPBP1 AIF1L AIMP2 AJM1 AKAP5 AKAP9 ALCAM ALDH4A1 AMMECR1 AMN1 ANAPC16 ANGPTL6 ANKIB1 ANKRD12 ANKRD26 ANKRD36B ANKRD36C ANO2 ANP32A ANP32E ANTXR1 ANXA2 AP1AR AP1S1 AP4S1 AP5S1 APC2 APCDD1 APEX2 APH1A API5 APPL1 AR ARF1 ARF3 ARFGEF1 ARHGAP21 ARHGAP23 ARHGAP5 ARHGEF1 ARHGEF18 ARHGEF2 ARHGEF37 ARID1A ARID3B ARL2 ARL6IP5 ARL8A ARMC1 ARMC2 ARMC5 ARMC6 ARPC4 ARRB2 ART5 ASAP1 ASH1L ASPHD1 ASPM ATAD3A ATF5 ATG10 ATG12 ATG13 ATG9A ATG9B ATOH1 ATOX1 ATP5ME ATP5MG ATP5PO ATP6AP1 ATP6V1B2 ATP6V1E2 ATPAF1 ATRX AXIN1 AZI2 B3GAT3 B4GALT3 B4GALT6 BABAM1 BAG1 BAK1 BANK1 BAP1 BAX BCAM BCAS3 BCAT1 BCCIP BCL2 BCL2L12 BDP1 BEND6 BEX4 BIN3 BLOC1S2 BLOC1S3 BLOC1S6 BLTP2 BLTP3B BMF BMP2K BOD1L1 BOLA3 BRAP BRCC3 BRD7 BRD9 BRF2 BRINP1 BRWD3 BSDC1 BSG BTBD9 BTF3 BTF3L4 BUD31 BZW1 C10orf143 C11orf24 C11orf98 C16orf86 C17orf58 C19orf44 C19orf81 C1QL1 C1QL4 C1orf74 C20orf96 C2orf15 C2orf68 C2orf92 C5 C5orf24 C8orf88 C9orf85 CAB39L CABP4 CACNB4 CACNG8 CADM2 CALCRL CAMK1 CAMKV CAMSAP3 CANT1 CAPG CAPN1 CAPNS1 CARMIL2 CASP8AP2 CASP9 CAV2 CBX4 CCAR1 CCDC122 CCDC127 CCDC137 CCDC138 CCDC14 CCDC150 CCDC160 CCDC18 CCDC181 CCDC186 CCDC25 CCDC28B CCDC34 CCDC43 CCDC59 CCDC68 CCDC85B CCDC88A CCDC90B CCDC91 CCL2 CCND1 CCNDBP1 CCNF CCNG1 CCNI CCNQ CD164L2 CD247 CD2BP2 CD55 CD99L2 CDC34 CDC42BPA CDC42EP1 CDCA5 CDH7 CDHR1 CDK2AP2 CDK6 CDNF CDR2L CEBPB CEBPZOS CENPB CENPE CENPH CENPN CENPQ CENPU CEP290 CEP57 CEP63 CEP68 CEP70 CEP76 CEP78 CEP83 CEP95 CERS1 CERS5 CFAP210 CFAP298-TCP10L CFAP36 CFAP97 CFL1 CHAF1A CHCHD3 CHD1L CHD3 CHD8 CHEK2 CHML CHMP1B CHTF18 CIAPIN1 CIB2 CILK1 CIRBP CKAP2 CLBA1 CLDN10 CLDN7 CLIC1 CLIC2 CLPB CLPTM1L CLTRN CLUH CMBL CMTM6 CNIH1 CNIH2 CNOT12 CNOT9 CNPPD1 CNPY1 CNTFR CNTLN CNTRL COA3 COA8 COBLL1 COL2A1 COL6A1 COLGALT1 COMMD8 COMP COPE COPRS COPS2 COPS4 COPZ1 COQ8A CPED1 CPHXL2 CPNE7 CPTP CPXM1 CRABP2 CRACDL CRBN CREG1 CRLF1 CRMP1 CROCC CRTC2 CRYGS CRYM CSDE1 CSNK1A1 CSNK1E CSNK1G2 CSNK1G3 CSNK2B CSPP1 CSTF1 CTBP1 CTDSP1 CTNNB1 CTSD CTSZ CUL4B CUL5 CWC27 CXCL14 CXXC4 CYB5R2 CYB5R4 CYP26A1 CYP27C1 CYP39A1 CYP46A1 DAGLB DAZAP1 DAZAP2 DBF4 DBN1 DBT DCAKD DCP2 DCTN1 DCTPP1 DCUN1D1 DCUN1D3 DDAH2 DDIAS DDX11 DDX21 DDX49 DDX50 DEK DENND10 DEUP1 DFFA DGCR2 DGKZ DHCR24 DKC1 DLG2 DLL1 DLX5 DMTN DNAH11 DNAH14 DNAJA1 DNAJB14 DNAJC1 DNAJC15 DNAJC2 DNAJC21 DNAJC30 DNAJC4 DNAJC7 DNM1L DOHH DOK5 DOLPP1 DPF2 DPP8 DPPA3 DSG3 DST DSTN DTWD1 DUS1L DUSP9 DYNLL2 DZIP1 E2F1 EBAG9 EBP EDC3 EDNRB EEA1 EED EEF1A1 EEF1A2 EEF1B2 EFCAB6 EFNA5 EFNB1 EGFL6 EGLN1 EGLN2 EHMT2 EID1 EID3 EIF1AX EIF2A EIF2B1 EIF2B4 EIF3E EIF3H EIF3L EIF4B EIF4E EIF5A EIF5A2 EIF5AL1 ELMO1 ELMOD1 ELOVL6 ELP5 EMB EMC10 EMC4 EMG1 EMP3 EN1 ENDOG ENHO ENO2 ENTREP3 EPHA2 EPHX1 EPN1 EPRS1 ERBIN ERCC5 ERF ERGIC1 ERGIC2 ERGIC3 ERP29 ESCO1 ESPN ETAA1 ETFB ETFRF1 ETV2 EXOC5 EXOSC4 EXOSC6 EZH1 FAAP24 FADS2 FAH FAIM FAM120AOS FAM133B FAM151B FAM161A FAM171A2 FAM174C FAM184A FAM204A FAM227B FAM228B FAM234A FAM32A FAM89B FAM91A1 FAM9A FANCC FANCL FAS FBL FBLN7 FBRSL1 FBXL19 FBXO31 FDFT1 FEM1B FEN1 FGFR1 FJX1 FKBP10 FKBP11 FKBP1A FKBP2 FKBP9 FLNA FLNC FLT3 FMO4 FOSB FOXI3 FOXN2 FOXO3B FRG2C FSCN1 FSD1 FUS G6PD GABPB2 GADD45G GALNT1 GALNT2 GALNTL5 GANAB GAPDH GAR1 GARIN1B GAS2 GAS6 GATAD1 GCC2 GCFC2 GCN1 GDE1 GDF11 GEMIN4 GHDC GID8 GIGYF1 GINM1 GIPC1 GLI3 GLIPR1L2 GLMN GLTPD2 GNAI2 GNAQ GNG10 GNG12 GNGT1 GNL1 GNMT GNPTAB GOLGA4 GOLGA7 GORAB GOT2 GPANK1 GPAT4 GPR155 GPR173 GPRIN3 GPX1 GPX3 GPX8 GRB2 GRIA4 GRM8 GSC2 GSK3A GSN GTF2F2 GTF2H1 GTF2H2C GTF3A GUCA1A GYPC GYS1 H2AC14 H3-3A H3C6 H4C3 H4C4 HAUS6 HCFC1 HCFC1R1 HCFC2 HCN2 HCRT HDAC11 HDGFL2 HDGFL3 HDHD2 HEATR3 HECTD2 HIGD2A HINT3 HIRA HLA-F HMGA1 HMGA2 HMGB1 HMGB3 HMSD HNRNPAB HNRNPD HNRNPL HNRNPUL2 HOMER3 HOXB9 HOXC12 HOXD9 HPS4 HRAS HRH2 HS2ST1 HSD17B12 HSPA1B HTR7 ICE1 ICE2 IDH3G IFI27L2 IFIH1 IFIT3 IFT57 IGFBP2 IKBKG IL17RA IL20RB IL23A ILF2 IMMP1L IMPA2 IMPDH2 INHBB INO80D INPPL1 INTS11 INTS12 INTS13 INTS15 IPO5 IPO7 IQCH IQGAP3 IQUB IRF2BPL ISOC2 IST1 ITGB3BP ITGB4 ITLN2 ITM2C ITPK1 JAG2 JAKMIP2 JAZF1 JTB KANTR KATNB1 KAZALD1 KCNIP2 KCNK12 KCNK15 KCNK6 KCNQ1 KCNQ2 KCTD17 KCTD20 KCTD6 KDELR1 KDELR3 KDM4A KHDRBS2 KHSRP KIAA0930 KIAA1143 KIAA1191 KIAA2013 KIF15 KIF18A KIF1A KIF23 KIF2A KIF5B KIF6 KIFC1 KLC4 KLF1 KLF16 KLHDC3 KLHDC4 KLHL25 KLHL26 KLHL5 KPNA3 KRR1 KTN1 L1CAM L1TD1 LAMB2 LARGE2 LBX2 LCLAT1 LDB2 LDOC1 LEMD2 LETM1 LFNG LGALSL LGR5 LIAS LINGO1 LIPE LMAN2 LOC122539214 LPAR2 LPGAT1 LRP5 LRRC4B LRRC58 LRRC63 LRRCC1 LRRFIP2 LSM1 LSM14A LSM14B LSM7 LTC4S LYRM2 LYRM7 LZIC MACROH2A2 MAEA MAGEA1 MAGEA10 MAGEB6 MAK MAK16 MAN1A2 MANF MAP3K13 MAP3K2 MAP3K20 MAP9 MAPDA MAPT MARCHF3 MARK4 MAST2 MATR3 MBD3 MBD3L2 MCM10 MCTP1 MECP2 MED16 MED21 MEF2D MEGF9 MEI4 MET METTL15 MEX3D MFAP1 MFF MFGE8 MFSD6 MGAT1 MGAT4C MICAL1 MICOS10 MIDN MIER3 MIMS2 MINDY2 MIS12 MLF2 MLX MMP15 MMP17 MMS19 MMS22L MND1 MNS1 MNX1 MOCOS MON1B MORN4 MPDU1 MPHOSPH9 MPND MRI1 MRM1 MRM3 MRPL19 MRPL2 MRPL45 MRPL51 MRPS22 MRPS26 MRPS34 MSI1 MTA2 MTFP1 MTFR1 MTG1 MTIF2 MTIF3 MTMR14 MTRFR MVB12A MXI1 MXRA8 MYL6 MYL6B MYO9B MYOF MYRF MZT1 MZT2B N4BP2L1 N4BP3 NAA10 NAA35 NAA60 NAAA NAALAD2 NAALADL2 NACC1 NANS NAP1L1 NAP1L4 NARF NBN NDRG2 NDUFA13 NDUFA5 NDUFAF2 NDUFB2 NDUFB8 NDUFC2 NDUFS2 NDUFS6 NDUFS8 NDUFV1 NEDD8 NEK1 NEK10 NELFB NEMF NES NEURL1B NFATC3 NFATC4 NFE2L1 NFKBIA NFKBIL1 NHEJ1 NHP2 NIPAL2 NIPSNAP1 NKAIN3 NKAP NKAPD1 NKTR NKX6-1 NLGN3 NME1 NOCT NOL8 NOP2 NOVA2 NPIPA1 NPM1 NPM3 NPTN NPW NRARP NRGN NSA2 NSMF NSRP1 NSUN6 NUDT15 NUDT16L1 NUDT19 NUP210 NUP58 NWD2 NXF1 OAZ2 ODF2L OFD1 OGFRL1 OLA1 ONECUT1 ONECUT2 OR8A1 OS9 OSR2 OST4 P3H3 PABPC1 PACSIN3 PAGE4 PALD1 PALLD PALMD PARVB PASD1 PAWR PAX9 PCBP1 PCDHB11 PCDHGA12 PCDHGA5 PCIF1 PCLAF PCM1 PCMT1 PCNP PCYOX1 PDCD11 PDCD5 PDGFRL PDHX PDK4 PDLIM2 PDXK PDZD4 PDZD8 PELI2 PELI3 PELP1 PER1 PET100 PEX5L PFDN2 PFDN4 PFDN6 PFN1 PGAM5 PGAP3 PHACTR2 PHAX PHC2 PHF23 PHF3 PHYHD1 PIAS1 PIBF1 PIGB PIGU PIH1D1 PIP4K2C PITPNM1 PKD2L2 PKN1 PLA2G12A PLA2G6 PLA2G7 PLCB1 PLCD1 PLCD3 PLD4 PLEK2 PLOD1 PLOD3 PLPPR4 PLXND1 PMEL PMF1 PMM2 PNMA5 PNMA6A PNPLA6 PODXL2 POGK POGLUT3 POLE POLR2A POLR2E POLR2L POLR3G POMT1 POU6F2 PPAN PPP1R14B PPP1R1B PPP1R9B PPP2R1A PPP2R3C PPP2R5C PPT1 PRAMEF2 PRIM1 PRKACA PRKCSH PRKG1 PRLR PRMT2IP PROB1 PRPF19 PRPF31 PRPF38A PRR11 PRR15 PRR3 PRRC2A PRRC2B PRRG1 PRTN3 PRXL2A PRXL2B PSMC4 PSMC5 PSMD13 PSMD4 PTBP1 PTGER2 PTGER3 PTGES2 PTMA PTMS PTN PTPA PTPN23 PTPN6 PTPRS PTPRU PUF60 PYCR2 PYGM PYGO2 QARS1 QSOX1 QTRT1 R3HDM1 R3HDM4 RAB11FIP4 RAB34 RAB35 RAB3B RAB3IL1 RAB42 RAB5C RAB7A RABL6 RAC2 RAC3 RAD50 RALGPS1 RANBP2 RANGAP1 RAPGEF1 RAPH1 RASSF3 RB1CC1 RBIS RBM3 RBM41 RBM42 RBM4B RBM5 RBMS1 RBMS3 RBMX2 RCC1 RCN3 RCOR2 RDX RELL2 RESF1 REV3L REXO5 RFC1 RFK RFLNB RFPL2 RGS17 RGS7BP RHOQ RHOV RING1 RINL RMND1 RMP64 RNASEH2B RNF122 RNF141 RNF170 RNF180 RNF25 RNPEPL1 ROCK1 ROMO1 ROPN1L RPAP2 RPE RPF2 RPL10A RPL12 RPL13A RPL14 RPL17 RPL19 RPL29 RPL32 RPL34 RPL39 RPL4 RPL5 RPL6 RPL7 RPL7A RPRML RPS10-NUDT3 RPS15A RPS17 RPS23 RPS24 RPS25 RPS3A RPS5 RPS6 RPS6KA2 RPS8 RPUSD2 RPUSD4 RRS1 RSL1D1 RSL24D1 RTL5 RTL8B RTL8C RTN2 RTN3 RUBCNL RUSC1 RWDD1 RWDD3 RWDD4 RYK S100A6 SALL3 SBK1 SCAMP5 SCARB1 SCG3 SCLT1 SCNN1A SCNN1D SDAD1 SDC3 SDC4 SDF2L1 SDHAF2 SEC61G SEC62 SECISBP2 SELENON SELENOO SEMA3E SEMA4D SEMA5B SEMA6C SEPTIN10 SEPTIN2 SEPTIN9 SERF2 SERHL2 SERP1 SERPINH1 SESTD1 SETD1A SF3A1 SF3B4 SFN SGO2 SGPL1 SGSM1 SGTB SH2D2A SH3BGRL SH3BGRL2 SH3GL1 SH3GL2 SHB SHC4 SHISA5 SHROOM3 SIAE SIL1 SIMC1 SIN3B SIPA1 SIX3 SKAP1 SKAP2 SKIC3 SKP2 SLAIN2 SLC12A9 SLC16A3 SLC17A5 SLC19A1 SLC22A31 SLC25A17 SLC25A18 SLC25A27 SLC25A6 SLC30A3 SLC30A5 SLC35A3 SLC35C1 SLC35G1 SLC38A1 SLC38A12 SLC43A1 SLC7A11 SLC9A8 SLC9B2 SLCO1B1 SLCO4C1 SLF1 SLF2 SMAP1 SMARCC2 SMARCD2 SMC4 SMC6 SMCR8 SMG5 SMG8 SMG9 SMIM10 SMIM10L2B SMIM15 SMIM30 SMTNL2 SNAP25 SNAP29 SNAPC3 SNCB SNRNP25 SNRNP70 SNRPN SNTG2 SNUPN SNX10 SNX13 SNX24 SOHLH2 SOS1 SOX12 SPART SPAST SPATS2 SPC24 SPCS3 SPEF1 SPHK2 SPINDOC SPOCK3 SPRING1 SPRTN SPRY1 SPRYD3 SPTBN1 SREBF2 SREK1IP1 SRF SRGAP2C SRP72 SRRT SRSF6 SRSF8 SSB SSBP3 SSBP4 SSR2 SSRP1 SSU72L2 SSX3 ST8SIA1 STAG2 STARD10 STAT4 STC2 STIP1 STK16 STK25 STK32C STMN3 STOX1 STRN4 STS STX10 STXBP2 STXBP5L SUCO SULF1 SUMO3 SUN3 SUPT3H SURF2 SYAP1 SYCP2 SYMPK SYNGR2 SYNJ2BP SYT1 SYTL2 SZRD1 TAF11L11 TAF11L12 TAF1B TAF1D TAF5 TAF6L TAFA2 TAGLN2 TANK TAPBP TARDBP TAX1BP1 TBCA TBKBP1 TBX1 TBXT TCAF1 TCAIM TCEA1 TCEAL7 TCF15 TCF25 TCTN1 TEAD4 TELO2 TET1 TEX15 TEX9 TFAP2C TFAP4 TFIP11 TGFA TGOLN2 THAP11 THEM4 THUMPD1 TIGAR TIMM22 TIMM9 TINF2 TIPE3 TKT TLCD2 TLCD4 TLE3 TLE5 TLX1 TLX2 TM7SF2 TMCO4 TMED5 TMED9 TMEM106B TMEM11 TMEM120A TMEM123 TMEM126B TMEM132E TMEM140 TMEM167A TMEM184C TMEM192 TMEM200C TMEM205 TMEM250 TMEM255A TMEM255B TMEM259 TMEM59L TMEM63B TMEM80 TMEM88 TMEM9 TMEM97 TMUB1 TMX2 TNNT1 TNPO2 TOLLIP TOP1MT TP53 TPP1 TPR TPRX1 TPST2 TPT1 TPTE TPTEP2-CSNK1E TRABD TRABD2A TRAFD1 TRAPPC1 TRDN TRHDE TRIB2 TRIM26 TRIM35 TRIM4 TRIM41 TRIM46 TRIM49 TRIM51 TRIM52 TRIM71 TRIML2 TRIP11 TRIQK TRIR TRMT44 TRMT61A TRO TRPV4 TSC22D3 TSPAN3 TSPAN4 TSPYL1 TSR2 TTC3 TTLL6 TTPA TUBB TUBB2A TUBB2B TUBB3 TUT4 TVP23B TWF1 TXNDC17 TXNL4A TXNL4B TYW3 U2AF2 UACA UBALD2 UBE2D1 UBE2L6 UBE2M UBE2R2 UBE2S UBXN2A UFM1 ULBP1 ULBP3 UNC13D UPF3A UQCC3 UQCRB UQCRQ UROD USB1 USF2 USF3 USO1 USP11 USP12 USP16 USP37 USP44 USP6 USP8 UTP23 UTP4 UTP6 UTRN VAC14 VAMP4 VASH2 VCX3A VEPH1 VKORC1 VKORC1L1 VPS13A VPS16 VPS26C VPS37A VSTM2B VSTM4 VWA8 VWCE WBP2 WDR1 WDR46 WDR72 WNK4 WNT7B XAGE5 XCL1 XIAP XPNPEP3 XRCC2 XTBD1 YBX3 YES1 YIF1A YIPF4 YIPF5 YJU2 YPEL3 YWHAE YY1AP1 ZBTB22 ZC3H15 ZC3H18 ZC3H4 ZC3H6 ZC3H8 ZCCHC7 ZCRB1 ZDHHC21 ZDHHC7 ZFAND1 ZFAND4 ZFR ZFYVE9 ZMAT4 ZMYM3 ZMYND19 ZNF100 ZNF124 ZNF138 ZNF140 ZNF181 ZNF208 ZNF260 ZNF267 ZNF277 ZNF316 ZNF335 ZNF33A ZNF33B ZNF37A ZNF382 ZNF385D ZNF415 ZNF426 ZNF431 ZNF479 ZNF480 ZNF488 ZNF510 ZNF540 ZNF557 ZNF569 ZNF57 ZNF570 ZNF605 ZNF614 ZNF615 ZNF638 ZNF66 ZNF660 ZNF674 ZNF675 ZNF695 ZNF716 ZNF723 ZNF74 ZNF761 ZNF768 ZNF829 ZNF83 ZNF841 ZNF860 ZNF883 ZNF91 ZNF93 ZSCAN4 ZZZ3
Column: elife-96850-supp2.xlsx-DNMT1_KO_vs_DNMT1_L1TD1_dKO_res-Unnamed_0

Genes (1587): AAMP AASS ABCA7 ABCB10 ABHD12B ABHD14B ABHD16A ABHD5 ABI2 ABLIM3 ABRAXAS1 ABT1 ACADS ACOT7 ACOX3 ACSS1 ACTN3 ACVR1C ADAMTS19 ADAR ADAT3 ADCY3 ADCY5 AFAP1 AFG1L AFMID AGO3 AGTPBP1 AIF1L AIMP2 AJM1 AKAP5 AKAP9 ALCAM ALDH4A1 AMMECR1 AMN1 ANAPC16 ANGPTL6 ANKIB1 ANKRD12 ANKRD26 ANKRD36B ANKRD36C ANO2 ANP32A ANP32E ANTXR1 ANXA2 AP1AR AP1S1 AP4S1 AP5S1 APC2 APCDD1 APEX2 APH1A API5 APPL1 AR ARF1 ARF3 ARFGEF1 ARHGAP21 ARHGAP23 ARHGAP5 ARHGEF1 ARHGEF18 ARHGEF2 ARHGEF37 ARID1A ARID3B ARL2 ARL6IP5 ARL8A ARMC1 ARMC2 ARMC5 ARMC6 ARPC4 ARRB2 ART5 ASAP1 ASH1L ASPHD1 ASPM ATAD3A ATF5 ATG10 ATG12 ATG13 ATG9A ATG9B ATOH1 ATOX1 ATP5ME ATP5MG ATP5PO ATP6AP1 ATP6V1B2 ATP6V1E2 ATPAF1 ATRX AXIN1 AZI2 B3GAT3 B4GALT3 B4GALT6 BABAM1 BAG1 BAK1 BANK1 BAP1 BAX BCAM BCAS3 BCAT1 BCCIP BCL2 BCL2L12 BDP1 BEND6 BEX4 BIN3 BLOC1S2 BLOC1S3 BLOC1S6 BLTP2 BLTP3B BMF BMP2K BOD1L1 BOLA3 BRAP BRCC3 BRD7 BRD9 BRF2 BRINP1 BRWD3 BSDC1 BSG BTBD9 BTF3 BTF3L4 BUD31 BZW1 C10orf143 C11orf24 C11orf98 C16orf86 C17orf58 C19orf44 C19orf81 C1QL1 C1QL4 C1orf74 C20orf96 C2orf15 C2orf68 C2orf92 C5 C5orf24 C8orf88 C9orf85 CAB39L CABP4 CACNB4 CACNG8 CADM2 CALCRL CAMK1 CAMKV CAMSAP3 CANT1 CAPG CAPN1 CAPNS1 CARMIL2 CASP8AP2 CASP9 CAV2 CBX4 CCAR1 CCDC122 CCDC127 CCDC137 CCDC138 CCDC14 CCDC150 CCDC160 CCDC18 CCDC181 CCDC186 CCDC25 CCDC28B CCDC34 CCDC43 CCDC59 CCDC68 CCDC85B CCDC88A CCDC90B CCDC91 CCL2 CCND1 CCNDBP1 CCNF CCNG1 CCNI CCNQ CD164L2 CD247 CD2BP2 CD55 CD99L2 CDC34 CDC42BPA CDC42EP1 CDCA5 CDH7 CDHR1 CDK2AP2 CDK6 CDNF CDR2L CEBPB CEBPZOS CENPB CENPE CENPH CENPN CENPQ CENPU CEP290 CEP57 CEP63 CEP68 CEP70 CEP76 CEP78 CEP83 CEP95 CERS1 CERS5 CFAP210 CFAP298-TCP10L CFAP36 CFAP97 CFL1 CHAF1A CHCHD3 CHD1L CHD3 CHD8 CHEK2 CHML CHMP1B CHTF18 CIAPIN1 CIB2 CILK1 CIRBP CKAP2 CLBA1 CLDN10 CLDN7 CLIC1 CLIC2 CLPB CLPTM1L CLTRN CLUH CMBL CMTM6 CNIH1 CNIH2 CNOT12 CNOT9 CNPPD1 CNPY1 CNTFR CNTLN CNTRL COA3 COA8 COBLL1 COL2A1 COL6A1 COLGALT1 COMMD8 COMP COPE COPRS COPS2 COPS4 COPZ1 COQ8A CPED1 CPNE7 CPTP CPXM1 CRABP2 CRACDL CRBN CREG1 CRLF1 CRMP1 CROCC CRTC2 CRYGS CRYM CSDE1 CSNK1A1 CSNK1E CSNK1G2 CSNK1G3 CSNK2B CSPP1 CSTF1 CTBP1 CTDSP1 CTNNB1 CTSD CTSZ CUL4B CUL5 CWC27 CXCL14 CXXC4 CYB5R2 CYB5R4 CYP26A1 CYP27C1 CYP39A1 CYP46A1 DAGLB DAZAP1 DAZAP2 DBF4 DBN1 DBT DCAKD DCP2 DCTN1 DCTPP1 DCUN1D1 DCUN1D3 DDAH2 DDIAS DDX11 DDX21 DDX49 DDX50 DEK DENND10 DEUP1 DFFA DGCR2 DGKZ DHCR24 DKC1 DLG2 DLL1 DLX5 DMTN DNAH11 DNAH14 DNAJA1 DNAJB14 DNAJC1 DNAJC15 DNAJC2 DNAJC21 DNAJC30 DNAJC4 DNAJC7 DNM1L DOHH DOK5 DOLPP1 DPF2 DPP8 DPPA3 DSG3 DST DSTN DTWD1 DUS1L DUSP9 DYNLL2 DZIP1 E2F1 EBAG9 EBP EDC3 EDNRB EEA1 EED EEF1A1 EEF1A2 EEF1B2 EFCAB6 EFNA5 EFNB1 EGFL6 EGLN1 EGLN2 EHMT2 EID1 EID3 EIF1AX EIF2A EIF2B1 EIF2B4 EIF3E EIF3H EIF3L EIF4B EIF4E EIF5A EIF5A2 EIF5AL1 ELMO1 ELMOD1 ELOVL6 ELP5 EMB EMC10 EMC4 EMG1 EMP3 EN1 ENDOG ENHO ENO2 ENTREP3 EPHA2 EPHX1 EPN1 EPRS1 ERBIN ERCC5 ERF ERGIC1 ERGIC2 ERGIC3 ERP29 ESCO1 ESPN ETAA1 ETFB ETFRF1 ETV2 EXOC5 EXOSC4 EXOSC6 EZH1 FAAP24 FADS2 FAH FAIM FAM120AOS FAM133B FAM151B FAM161A FAM171A2 FAM174C FAM184A FAM204A FAM227B FAM228B FAM234A FAM32A FAM89B FAM91A1 FAM9A FANCC FANCL FAS FBL FBLN7 FBRSL1 FBXL19 FBXO31 FDFT1 FEM1B FEN1 FGFR1 FJX1 FKBP10 FKBP11 FKBP1A FKBP2 FKBP9 FLNA FLNC FLT3 FMO4 FOSB FOXI3 FOXN2 FOXO3B FRG2C FSCN1 FSD1 FUS G6PD GABPB2 GADD45G GALNT1 GALNT2 GALNTL5 GANAB GAPDH GAR1 GARIN1B GAS2 GAS6 GATAD1 GCC2 GCFC2 GCN1 GDE1 GDF11 GEMIN4 GHDC GID8 GIGYF1 GINM1 GIPC1 GLI3 GLIPR1L2 GLMN GLTPD2 GNAI2 GNAQ GNG10 GNG12 GNGT1 GNL1 GNMT GNPTAB GOLGA4 GOLGA7 GORAB GOT2 GPANK1 GPAT4 GPR155 GPR173 GPRIN3 GPX1 GPX3 GPX8 GRB2 GRIA4 GRM8 GSC2 GSK3A GSN GTF2F2 GTF2H1 GTF2H2C GTF3A GUCA1A GYPC GYS1 H2AC14 H3-3A H3C6 H4C3 H4C4 HAUS6 HCFC1 HCFC1R1 HCFC2 HCN2 HCRT HDAC11 HDGFL2 HDGFL3 HDHD2 HEATR3 HECTD2 HIGD2A HINT3 HIRA HLA-F HMGA1 HMGA2 HMGB1 HMGB3 HMSD HNRNPAB HNRNPD HNRNPL HNRNPUL2 HOMER3 HOXB9 HOXC12 HOXD9 HPS4 HRAS HRH2 HS2ST1 HSD17B12 HSPA1B HTR7 ICE1 ICE2 IDH3G IFI27L2 IFIH1 IFIT3 IFT57 IGFBP2 IKBKG IL17RA IL20RB IL23A ILF2 IMMP1L IMPA2 IMPDH2 INHBB INO80D INPPL1 INTS11 INTS12 INTS13 INTS15 IPO5 IPO7 IQCH IQGAP3 IQUB IRF2BPL ISOC2 IST1 ITGB3BP ITGB4 ITLN2 ITM2C ITPK1 JAG2 JAKMIP2 JAZF1 JTB KANTR KATNB1 KAZALD1 KCNIP2 KCNK12 KCNK15 KCNK6 KCNQ1 KCNQ2 KCTD17 KCTD20 KCTD6 KDELR1 KDELR3 KDM4A KHDRBS2 KHSRP KIAA0930 KIAA1143 KIAA1191 KIAA2013 KIF15 KIF18A KIF1A KIF23 KIF2A KIF5B KIF6 KIFC1 KLC4 KLF1 KLF16 KLHDC3 KLHDC4 KLHL25 KLHL26 KLHL5 KPNA3 KRR1 KTN1 L1CAM L1TD1 LAMB2 LARGE2 LBX2 LCLAT1 LDB2 LDOC1 LEMD2 LETM1 LFNG LGALSL LGR5 LIAS LINGO1 LIPE LMAN2 LPAR2 LPGAT1 LRP5 LRRC4B LRRC58 LRRC63 LRRCC1 LRRFIP2 LSM1 LSM14A LSM14B LSM7 LTC4S LYRM2 LYRM7 LZIC MACROH2A2 MAEA MAGEA1 MAGEA10 MAGEB6 MAK MAK16 MAN1A2 MANF MAP3K13 MAP3K2 MAP3K20 MAP9 MAPDA MAPT MARCHF3 MARK4 MAST2 MATR3 MBD3 MBD3L2 MCM10 MCTP1 MECP2 MED16 MED21 MEF2D MEGF9 MEI4 MET METTL15 MEX3D MFAP1 MFF MFGE8 MFSD6 MGAT1 MGAT4C MICAL1 MICOS10 MIDN MIER3 MIMS2 MINDY2 MIS12 MLF2 MLX MMP15 MMP17 MMS19 MMS22L MND1 MNS1 MNX1 MOCOS MON1B MORN4 MPDU1 MPHOSPH9 MPND MRI1 MRM1 MRM3 MRPL19 MRPL2 MRPL45 MRPL51 MRPS22 MRPS26 MRPS34 MSI1 MT-ATP6 MT-ATP8 MT-CO1 MT-CO2 MT-CO3 MT-CYB MT-ND1 MT-ND2 MT-ND3 MT-ND4 MT-ND4L MT-ND5 MT-ND6 MTA2 MTFP1 MTFR1 MTG1 MTIF2 MTIF3 MTMR14 MTRFR MVB12A MXI1 MXRA8 MYL6 MYL6B MYO9B MYOF MYRF MZT1 MZT2B N4BP2L1 N4BP3 NAA10 NAA35 NAA60 NAAA NAALAD2 NAALADL2 NACC1 NANS NAP1L1 NAP1L4 NARF NBN NDRG2 NDUFA13 NDUFA5 NDUFAF2 NDUFB2 NDUFB8 NDUFC2 NDUFS2 NDUFS6 NDUFS8 NDUFV1 NEDD8 NEK1 NEK10 NELFB NEMF NES NEURL1B NFATC3 NFATC4 NFE2L1 NFKBIA NFKBIL1 NHEJ1 NHP2 NIPAL2 NIPSNAP1 NKAIN3 NKAP NKAPD1 NKTR NKX6-1 NLGN3 NME1 NOCT NOL8 NOP2 NOVA2 NPIPA1 NPM1 NPM3 NPTN NPW NRARP NRGN NSA2 NSMF NSRP1 NSUN6 NUDT15 NUDT16L1 NUDT19 NUP210 NUP58 NWD2 NXF1 OAZ2 ODF2L OFD1 OGFRL1 OLA1 ONECUT1 ONECUT2 OR8A1 OS9 OSR2 OST4 P3H3 PABPC1 PACSIN3 PAGE4 PALD1 PALLD PALMD PARVB PASD1 PAWR PAX9 PCBP1 PCDHB11 PCDHGA12 PCDHGA5 PCIF1 PCLAF PCM1 PCMT1 PCNP PCYOX1 PDCD11 PDCD5 PDGFRL PDHX PDK4 PDLIM2 PDXK PDZD4 PDZD8 PELI2 PELI3 PELP1 PER1 PET100 PEX5L PFDN2 PFDN4 PFDN6 PFN1 PGAM5 PGAP3 PHACTR2 PHAX PHC2 PHF23 PHF3 PHYHD1 PIAS1 PIBF1 PIGB PIGU PIH1D1 PIP4K2C PITPNM1 PKD2L2 PKN1 PLA2G12A PLA2G6 PLA2G7 PLCB1 PLCD1 PLCD3 PLD4 PLEK2 PLOD1 PLOD3 PLPPR4 PLXND1 PMEL PMF1 PMM2 PNMA5 PNMA6A PNPLA6 PODXL2 POGK POGLUT3 POLE POLR2A POLR2E POLR2L POLR3G POMT1 POU6F2 PPAN PPP1R14B PPP1R1B PPP1R9B PPP2R1A PPP2R3C PPP2R5C PPT1 PRAMEF2 PRIM1 PRKACA PRKCSH PRKG1 PRLR PRMT2IP PROB1 PRPF19 PRPF31 PRPF38A PRR11 PRR15 PRR3 PRRC2A PRRC2B PRRG1 PRTN3 PRXL2A PRXL2B PSMC4 PSMC5 PSMD13 PSMD4 PTBP1 PTGER2 PTGER3 PTGES2 PTMA PTMS PTN PTPA PTPN23 PTPN6 PTPRS PTPRU PUF60 PYCR2 PYGM PYGO2 QARS1 QSOX1 QTRT1 R3HDM1 R3HDM4 RAB11FIP4 RAB34 RAB35 RAB3B RAB3IL1 RAB42 RAB5C RAB7A RABL6 RAC2 RAC3 RAD50 RALGPS1 RANBP2 RANGAP1 RAPGEF1 RAPH1 RASSF3 RB1CC1 RBIS RBM3 RBM41 RBM42 RBM4B RBM5 RBMS1 RBMS3 RBMX2 RCC1 RCN3 RCOR2 RDX RELL2 RESF1 REV3L REXO5 RFC1 RFK RFLNB RFPL2 RGS17 RGS7BP RHOQ RHOV RING1 RINL RMND1 RMP64 RNASEH2B RNF122 RNF141 RNF170 RNF180 RNF25 RNPEPL1 ROCK1 ROMO1 ROPN1L RPAP2 RPE RPF2 RPL10A RPL12 RPL13A RPL14 RPL17 RPL19 RPL29 RPL32 RPL34 RPL39 RPL4 RPL5 RPL6 RPL7 RPL7A RPRML RPS10-NUDT3 RPS15A RPS17 RPS23 RPS24 RPS25 RPS3A RPS5 RPS6 RPS6KA2 RPS8 RPUSD2 RPUSD4 RRS1 RSL1D1 RSL24D1 RTL5 RTL8B RTL8C RTN2 RTN3 RUBCNL RUSC1 RWDD1 RWDD3 RWDD4 RYK S100A6 SALL3 SBK1 SCAMP5 SCARB1 SCG3 SCLT1 SCNN1A SCNN1D SDAD1 SDC3 SDC4 SDF2L1 SDHAF2 SEC61G SEC62 SECISBP2 SELENON SELENOO SEMA3E SEMA4D SEMA5B SEMA6C SEPTIN10 SEPTIN2 SEPTIN9 SERF2 SERHL2 SERP1 SERPINH1 SESTD1 SETD1A SF3A1 SF3B4 SFN SGO2 SGPL1 SGSM1 SGTB SH2D2A SH3BGRL SH3BGRL2 SH3GL1 SH3GL2 SHB SHC4 SHISA5 SHROOM3 SIAE SIL1 SIMC1 SIN3B SIPA1 SIX3 SKAP1 SKAP2 SKIC3 SKP2 SLAIN2 SLC12A9 SLC16A3 SLC17A5 SLC19A1 SLC22A31 SLC25A17 SLC25A18 SLC25A27 SLC25A6 SLC30A3 SLC30A5 SLC35A3 SLC35C1 SLC35G1 SLC38A1 SLC38A12 SLC43A1 SLC7A11 SLC9A8 SLC9B2 SLCO1B1 SLCO4C1 SLF1 SLF2 SMAP1 SMARCC2 SMARCD2 SMC4 SMC6 SMCR8 SMG5 SMG8 SMG9 SMIM10 SMIM10L2B SMIM15 SMIM30 SMTNL2 SNAP25 SNAP29 SNAPC3 SNCB SNRNP25 SNRNP70 SNRPN SNTG2 SNUPN SNX10 SNX13 SNX24 SOHLH2 SOS1 SOX12 SPART SPAST SPATS2 SPC24 SPCS3 SPEF1 SPHK2 SPINDOC SPOCK3 SPRING1 SPRTN SPRY1 SPRYD3 SPTBN1 SREBF2 SREK1IP1 SRF SRGAP2C SRP72 SRRT SRSF6 SRSF8 SSB SSBP3 SSBP4 SSR2 SSRP1 SSU72L2 SSX3 ST8SIA1 STAG2 STARD10 STAT4 STC2 STIP1 STK16 STK25 STK32C STMN3 STOX1 STRN4 STS STX10 STXBP2 STXBP5L SUCO SULF1 SUMO3 SUN3 SUPT3H SURF2 SYAP1 SYCP2 SYMPK SYNGR2 SYNJ2BP SYT1 SYTL2 SZRD1 TAF11L11 TAF11L12 TAF1B TAF1D TAF5 TAF6L TAFA2 TAGLN2 TANK TAPBP TARDBP TAS2R14 TAX1BP1 TBCA TBKBP1 TBX1 TBXT TCAF1 TCAIM TCEA1 TCEAL7 TCF15 TCF25 TCTN1 TEAD4 TELO2 TET1 TEX15 TEX9 TFAP2C TFAP4 TFIP11 TGFA TGOLN2 THAP11 THEM4 THUMPD1 TIGAR TIMM22 TIMM9 TINF2 TIPE3 TKT TLCD2 TLCD4 TLE3 TLE5 TLX1 TLX2 TM7SF2 TMCO4 TMED5 TMED9 TMEM106B TMEM11 TMEM120A TMEM123 TMEM126B TMEM132E TMEM140 TMEM167A TMEM184C TMEM192 TMEM200C TMEM205 TMEM250 TMEM255A TMEM255B TMEM259 TMEM59L TMEM63B TMEM80 TMEM88 TMEM9 TMEM97 TMUB1 TMX2 TNNT1 TNPO2 TOLLIP TOP1MT TP53 TPP1 TPR TPRX1 TPST2 TPT1 TPTE TPTEP2-CSNK1E TRABD TRABD2A TRAFD1 TRAPPC1 TRDN TRHDE TRIB2 TRIM26 TRIM35 TRIM4 TRIM41 TRIM46 TRIM49 TRIM51 TRIM52 TRIM71 TRIML2 TRIP11 TRIQK TRIR TRMT44 TRMT61A TRO TRPV4 TSC22D3 TSPAN3 TSPAN4 TSPYL1 TSR2 TTC3 TTLL6 TTPA TUBB TUBB2A TUBB2B TUBB3 TUT4 TVP23B TWF1 TXNDC17 TXNL4A TXNL4B TYW3 U2AF2 UACA UBALD2 UBE2D1 UBE2L6 UBE2M UBE2R2 UBE2S UBXN2A UFM1 ULBP1 ULBP3 UNC13D UPF3A UQCC3 UQCRB UQCRQ UROD USB1 USF2 USF3 USO1 USP11 USP12 USP16 USP37 USP44 USP6 USP8 UTP23 UTP4 UTP6 UTRN VAC14 VAMP4 VASH2 VCX3A VEPH1 VKORC1 VKORC1L1 VPS13A VPS16 VPS26C VPS37A VSTM2B VSTM4 VWA8 VWCE WBP2 WDR1 WDR46 WDR72 WNK4 WNT7B XAGE5 XCL1 XIAP XPNPEP3 XRCC2 XTBD1 YBX3 YES1 YIF1A YIPF4 YIPF5 YJU2 YPEL3 YWHAE YY1AP1 ZBTB22 ZC3H15 ZC3H18 ZC3H4 ZC3H6 ZC3H8 ZCCHC7 ZCRB1 ZDHHC21 ZDHHC7 ZFAND1 ZFAND4 ZFR ZFYVE9 ZMAT4 ZMYM3 ZMYND19 ZNF100 ZNF124 ZNF138 ZNF140 ZNF181 ZNF208 ZNF260 ZNF267 ZNF277 ZNF316 ZNF335 ZNF33A ZNF33B ZNF37A ZNF382 ZNF385D ZNF415 ZNF426 ZNF431 ZNF479 ZNF480 ZNF488 ZNF510 ZNF540 ZNF557 ZNF569 ZNF57 ZNF570 ZNF605 ZNF614 ZNF615 ZNF638 ZNF66 ZNF660 ZNF674 ZNF675 ZNF695 ZNF716 ZNF723 ZNF74 ZNF761 ZNF768 ZNF829 ZNF83 ZNF841 ZNF860 ZNF883 ZNF91 ZNF93 ZSCAN4 ZZZ3
Column: elife-96850-supp2.xlsx-DNMT1_KO_vs_DNMT1_L1TD1_dKO_res-geneName

Genes (201): AASS ABCB10 ACVR1C AKAP9 ALCAM AMMECR1 ANKIB1 ANKRD12 ANKRD26 ANKRD36C AR ARFGEF1 ARHGAP21 ARHGAP5 ARMC1 ASH1L ASPM ATRX B4GALT6 BCAT1 BCL2 BDP1 BEND6 BLTP3B BOD1L1 BRWD3 CABP4 CACNB4 CASP8AP2 CCAR1 CCDC138 CCDC14 CCDC18 CCDC186 CCDC88A CDC42BPA CDK6 CENPE CEP290 CEP78 CEP83 CEP95 CFAP97 CHML CILK1 CLDN10 CNTRL COBLL1 CPED1 CSNK1G3 CSPP1 CUL4B CUL5 CXCL14 CXXC4 CYP46A1 DNAJC21 DST DZIP1 EIF3E ESCO1 FAM184A FAM228B FAM91A1 FBLN7 GABPB2 GALNT1 GNAQ GNGT1 GNPTAB GOLGA4 HAUS6 HMGA2 HSD17B12 ICE1 INO80D KANTR KCNK6 KIF15 KIF18A KIF2A KLHL5 KPNA3 KTN1 L1TD1 LPGAT1 LRRCC1 LYRM7 MAN1A2 MAP3K2 MAP9 MAPDA MFSD6 MGAT4C MIER3 MINDY2 MMS22L MNS1 MRI1 MXI1 NAP1L1 NEK1 NEMF NKAIN3 NKAP NKAPD1 NOL8 ODF2L OFD1 OGFRL1 ONECUT2 OR8A1 PABPC1 PALLD PCM1 PCYOX1 PHACTR2 PHF3 PLCB1 POLR3G POU6F2 PRR11 R3HDM1 RAB3B RANBP2 RB1CC1 RBM41 RBMS1 RBMX2 RESF1 REV3L RFC1 RGS17 RHOQ ROCK1 RPAP2 RPS8 RYK SBK1 SEMA3E SESTD1 SGO2 SGTB SIX3 SKIC3 SLC35A3 SLC38A1 SLCO4C1 SLF1 SMC4 SMC6 SMIM10 SOS1 SRGAP2C SYCP2 SYNJ2BP SYT1 TAX1BP1 TCAF1 TET1 TEX15 TLCD2 TMEM184C TMEM192 TPR TRABD2A TRDN TRHDE TRIM71 TTC3 TYW3 UACA UBE2R2 USO1 USP16 USP37 USP8 VASH2 VPS13A XIAP YES1 ZCCHC7 ZNF100 ZNF208 ZNF33A ZNF33B ZNF37A ZNF426 ZNF431 ZNF480 ZNF510 ZNF569 ZNF570 ZNF605 ZNF638 ZNF66 ZNF675 ZNF716 ZNF829 ZNF883 ZNF91
Column: elife-96850-supp2.xlsx-common_hits_KO_input_vs_IPKO_DK-USP6

Genes (425): ABCB10 ABR ACADL ACADVL ACSL6 ADCY7 ADD3 AGK AGTRAP AIF1L AKAP5 ALDH18A1 ALDH2 ALDH3A2 ALDH5A1 ALKBH5 ALPG ALPL ANKFY1 APOE ARG2 ARHGAP19 ARHGEF40 ARL10 ARPIN ARRB2 ATAD1 ATP2A3 ATPAF2 AURKB B4GALT4 B4GAT1 BAIAP2L1 BMPR1A BORCS6 BSG BUB1 BUB1B C1QBP C2CD4C C5orf24 C8orf82 CA5B CA8 CALD1 CALHM5 CAMK2G CAPN5 CAV1 CBX5 CCDC51 CCN1 CCN2 CCND1 CCND2 CD63 CDH2 CDH6 CELSR1 CEMIP2 CENPV CEP55 CERK CGNL1 CHCHD5 CHD3 CIP2A CISD2 CKMT1A CLDN3 CLDN6 CLN6 CLU CNOT12 CNTFR CNTROB COA6 COL18A1 COL2A1 COL4A6 COLGALT2 COX15 CRABP2 CRAT CRIP2 CRISPLD1 CRLF1 CSRP2 CTNNA1 CTNNB1 CTNND1 CTSV CXADR CXXC5 DAAM1 DCHS1 DDAH1 DDX50 DERL2 DGAT1 DHRS2 DHRS7B DIABLO DNAAF5 DNMBP DRAM2 DSC2 DVL2 ECD EFNB3 EHHADH ELAC2 EMC6 ENO3 ENPP1 ENTPD7 EPCAM EPHA2 EPN2 EPPK1 ERLIN1 EWSR1 EXD2 EXPH5 F2RL1 FAM241A FARP1 FAS FBXO17 FBXW4 FNDC3A FTH1 FXR2 GALNT16 GATM GEMIN4 GFPT2 GGT1 GHITM GJA1 GNAO1 GNAS GRAMD1A GRAMD1B GRPEL2 GUF1 H1-1 H1-6 H3C15 HASPIN HGFAC HIF1AN HMGA1 HMGA2 HNRNPA3 HOOK1 HOXB9 HSPA2 IBTK IDH2 IFRD1 IFT80 INA INPP5K ITGA1 ITGA2 ITM2C ITPKA ITPRIP IVD JAM2 JMJD1C JPH1 KDM6B KIAA0753 KIF11 KIF1C KIF20B KRT18 L1TD1 LCOR LDLRAD3 LETMD1 LHFPL6 LIAT1 LIMA1 LIMCH1 LIN28A LLGL1 LRATD2 LRP4 LRRN1 LZTS2 MACROH2A2 MANBA MAP1A MAP2K3 MAP2K4 MCC MED9 MFN1 MGME1 MICB MICU1 MICU2 MID1 MINK1 MINPP1 MLYCD MOCOS MPDU1 MPRIP MRC2 MRM3 MRPL20 MRPL30 MRPL55 MTERF2 MTFR2 MYBBP1A MYH10 MYL6B MYLK MYO1C MYORG MYRIP NBPF14 NCBP3 NDN NECTIN3 NEDD9 NEXN NFKB2 NHERF2 NOC3L NOLC1 NPY1R NRSN2 NUCLEOLIN NXN OBSL1 OCIAD1 ODR4 OFD1 OMA1 OTULINL P3H2 P4HA1 P4HA2 PAFAH1B1 PALM3 PAX2 PCBD1 PCDH11X PCDH18 PCDHGC3 PDF PDP2 PEG10 PELP1 PFAS PHLDB1 PIMREG PKP2 PLCB4 PLCH1 PLCXD1 PLD2 PLD3 PLEKHG1 PLPP3 PODXL PPL PPRC1 PRAMEF1 PROM1 PSEN2 PTPRU PYCR2 R3HCC1L R3HDM4 RABEP1 RAI1 RAI14 RAP1GAP2 RARRES2 RASA3 RBM20 RFLNB RFTN1 RGPD1 RHOBTB3 RMI1 RNF167 ROR2 RPL22L1 RPL36AL RRP12 RTN4RL2 S100A9 SACK1G SACK1H SALL4 SARM1 SCARA3 SCD SCUBE3 SDC1 SDC3 SDC4 SELENOH SENP3 SGPL1 SH3PXD2A SHMT1 SHROOM2 SIGMAR1 SIPA1L2 SLC12A7 SLC22A5 SLC25A11 SLC25A16 SLC25A22 SLC25A32 SLC34A2 SLC39A1 SLC39A14 SLC43A1 SLC43A2 SLC7A11 SLC7A6 SLF2 SMCR8 SMG6 SMYD4 SNU13 SPAG7 SPARC SPECC1 SPG7 SPINT2 SPRYD7 SPTBN2 SRCIN1 SREBF1 SRSF6 STEAP2 STX8 STXBP6 SUPV3L1 SUSD5 SV2A TAGLN TBL3 TC2N TEAD3 TEX10 TFAM TFPI2 TGFBR3 THBS1 THY1 TIMM21 TKTL1 TLCD4 TLX1 TM9SF3 TMEM11 TMEM160 TMEM200B TMEM59L TMEM87A TMEM88 TMOD1 TMX2 TNFRSF12A TNIK TOM1L2 TOP3A TOR1A TOR1AIP2 TOR2A TP53 TRIM2 TRIM43 TRIM49 TRIM9 TRPV1 TSR1 TTC19 TTYH1 TWNK TXNDC17 TYSND1 UACA UBTD1 UCP1 UIMC1 USP54 UTP11 VAMP3 VLDLR WDR18 WDR81 WRAP53 XPNPEP1 XPR1 YWHAE ZDBF2 ZDHHC18 ZMIZ1 ZNF121 ZNF185 ZNF219 ZNF22 ZNF362 ZNF384 ZNF385A ZNF420 ZNF512B ZNF532 ZNF586 ZNF594 ZRSR2 ZZEF1
Column: elife-96850-supp4.xlsx-down-Gene_Names_downregulation

Genes (67): AASS AKAP12 AMMECR1 ANKRD12 ARHGAP5 ARMC1 BCAT1 BDP1 BIRC3 BOD1L1 CASP8AP2 CCDC186 CEP126 CEP162 CHML CXCL14 EIF3E ESCO1 GNAL GOLGA4 HOMEZ IRAK4 KIAA1191 KLHL5 L1TD1 LPAR4 LRRCC1 LYRM7 MAGI3 MAN1A2 MAP9 MAPDA MINDY2 MRI1 NKAIN3 NRG4 PALLD PCYOX1 PRR11 RAB3IP RB1CC1 RBAK RBM41 REV3L RPAP2 RPS8 SMIM10 SMIM15 SPINK5 SYCP3 SYNJ2BP TLCD2 TRDN TTC3 ULBP1 USP51 XIAP YES1 ZNF208 ZNF33A ZNF33B ZNF37A ZNF480 ZNF569 ZNF829 ZNF883 ZNF92
Column: elife-96850-supp4.xlsx-down-Unnamed_1; elife-96850-supp4.xlsx-up-Unnamed_1

Genes (299): AAMDC ABCA1 ABCA2 ABCA3 ABCB7 ABLIM1 ABRACL ABRAXAS2 ACADSB AK4 AKIRIN2 AKR1C1 ALDH1A2 AMER1 AMMECR1 AMOT ANK2 ANKRD10 ANP32B ANPEP ANXA1 ANXA3 APBA2 APRT ARHGAP18 ARHGAP4 ARHGDIA ARRB1 AS3MT ASRGL1 ASS1 ATE1 BAG3 BCCIP BCHE BLVRB C10orf88 CACUL1 CALM2 CAMKMT CASP7 CBR1 CCDC186 CD44 CD55 CD9 CDKL5 CES1 CHM CHMP1A CLDN11 CORO7 CPS1 CRACR2A CSK CTBP2 CYB5R2 DCTPP1 DDT DDX43 DECR1 DENND10 DENND1A DGLUCY DIAPH2 DNAJC6 DOCK1 DOCK11 DPH6 DPYSL4 DUSP23 EBF3 EDRF1 EEF1AKMT1 EEF1AKMT2 EIF3A EIF3E EIF3H EIF3K EIF3L ERI2 F3 F8A1 FAM114A1 FAM204A FAR2 FARSB FBXO5 FERMT1 FHIP2A FIP1L1 FKBP7 FLYWCH2 FN3K FN3KRP FOLH1 FOXA1 FOXJ2 FREM2 FUCA2 G6PD GABRA5 GCLC GDPGP1 GGCT GLDC GLRX3 GNE GSTM2 GTSF1 HCLS1 HEATR5A HLA-B HMCES HMX3 HPDL HPGD HPRT1 HSBP1 HSPA12A HSPA12B IAH1 ID3 IFT27 IFT74 IGBP1 ILK ILRUN IMPDH1 INPP5A INPP5F ITPR2 KCTD12 KIAA1217 KLF4 KLHL18 KTI12 L3HYPDH LAMB2 LBH LGALS3BP LGALS8 LIMS1 LMNA LRRC40 MAEL MAGEA1 MAGEA10 MAGEA11 MAGEA2 MAGEA4 MAGEA6 MAP7D2 MAPK1 MAPT MB21D2 MCCC1 MCCC2 MCMBP MGMT MIF MPI MRI1 MSN MT2A MYD88 MZT2A NADK NAPRT NECAP1 NHLRC2 NHS NIBAN2 NICOL1 NME2 NPEPL1 NQO1 NRP1 NUDT1 NUDT12 NUDT2 NXF2 NXT2 OCIAD2 OPLAH PAGE5 PAK6 PARP14 PARP4 PARVA PDPN PDZD8 PEBP1 PFKFB2 PFKM PGK1 PGM2 PIN4 PITPNC1 PJA1 PLCL2 PLEC PLEKHA1 PML PMVK POMP PPP6R2 PRAF2 PRAME PRDX3 PRMT2IP PRPH PRTFDC1 PTER PTGR1 PTMA PUS10 RBBP9 RBIS RBP1 RCCD1 RESF1 RGS10 RNF10 RPL34 RPL37 RPS5 RPS6KA5 S100A11 S100A13 SAP25 SCRN3 SEC23IP SERF2 SERGEF SERPINB6 SERPINB9 SFN SH3GL3 SHTN1 SLC35A4 SLC38A5 SLC39A11 SLC6A11 SLC7A3 SLFN11 SNUPN SNX12 SNX21 SORD SRA1 SSX2 STAMBP STAT2 STAT3 SYNE1 TAGLN2 TALDO1 TBC1D17 TBX5 THTPA TIAL1 TMEM168 TNFRSF10A TRAPPC1 TRIM21 TRIM38 TRIM58 TRUB1 TSPAN14 TSPAN33 TSPAN6 TSPYL4 TTC5 TUBB4A TUBGCP2 TUT1 TXN TYMP UAP1L1 UBE2L3 UBE2S UBL5 UFD1 UGT8 UMPS VAV2 VCX2 VSIG10 VTI1A WDR11 WDR44 WDR45 YOD1 ZC3HAV1L ZDHHC6 ZMIZ2 ZNG1B ZNRF2
Column: elife-96850-supp4.xlsx-up-Gene_Names_upregulation

Genes (33): ALDH1A2 ANXA3 ASS1 BCCIP C10orf88 CACUL1 CASP7 CLDN11 DPYSL4 FAR2 FERMT1 GLDC GLRX3 GTSF1 HMX3 IAH1 MAEL MAP7D2 MCCC2 MGMT MT2A MYD88 NHLRC2 PARP14 PRAF2 SLC38A5 SLC6A11 SLFN11 TMEM168 TNFRSF10A TRIM38 UGT8 WDR45
Column: elife-96850-supp4.xlsx-protein_and_RNA-up

Genes (29): APOE C2CD4C CCND1 CLDN3 CLDN6 CNOT12 DHRS2 EPCAM EPN2 GJA1 HOOK1 HSPA2 INA KIAA0753 KRT19 L1TD1 LIN28A NDN PCDH18 PLD2 PLEKHG1 PODXL RARRES2 RBM20 SLC34A2 SPECC1 TP53 TRIM9 ZNF532
Column: elife-96850-supp4.xlsx-protein_and_RNA-down

Paper: PMC11925450 (part 3 of 4)
